Source: Rummagene, which extracts columns of genes from supplementary tables. Genes are given as human symbols even where the study used another organism, and not in the table's order.

Genes (8): C12orf57 C2 C3 C4A C5 C6 C7 C9
Column: ao1c06447.nxml--laboratory_NPAHs
Caption: the 10 PAHs attacked by •OH and •NO3. The predicted results are listed in **Table 2**  Predicted Results by HOMO and FF Methods for the 10 PAHs That Were Not Studied in the LaboratoryAHRDBahAPACPERPPH

Paper: PMC9330183
